Paper: PMC3477262
Source: Rummagene, which extracts columns of genes from supplementary tables. Genes are given as human symbols even where the study used another organism, and not in the table's order.

Column: v1.xml-Table_1-SLC_Transporters
Genes (22): SLC15A1, SLC15A2, SLC22A1, SLC22A11, SLC22A12, SLC22A2, SLC22A3, SLC22A4, SLC22A5, SLC22A6, SLC22A7, SLC22A8, SLC2A9, SLC47A1, SLC47A2, SLCO1A2, SLCO2B1, SLCO3A1, SLCO4A1, SLCO4C1, SLCO5A1, SLCO6A1

Column: v1.xml-Table_1-Unnamed_2
Genes (9): ABCB1, ABCB4, ABCC1, ABCC2, ABCC3, ABCC4, ABCC5, ABCC6, ABCG2
